Paper: PMC9275939
Gene lists read by software from the paper's tables and supplementary files (Rummagene). Names were converted to human gene symbols, whatever the organism studied; row order is not kept.

Column: KBIE_13_2074615.nxml--Primers_for_qRT-PCR
Caption: method using β-actin as an endogenous control [31]. The primers used are summarized in **Table 1**  Primers used in this studyGeneTFB2MIL6CCL2CSF1TGFB1CCL22CD86CD163CD206ACTBPrimers for cytosolic mtDNA quantificationMT-CO118S rDNA
Genes (11): CSF1, CCL22, MT-CO1, TFB2M, TGFB1, CCL2, MRC1, IL6, CD86, CD163, ACTB
